Paper: PMC11340101 (part 1 of 3)
Source: Rummagene, which extracts columns of genes from supplementary tables. Genes are given as human symbols even where the study used another organism, and not in the table's order.

Column: 12943_2024_2083_MOESM3_ESM.xlsx-PI3K-Akt_signaling_pathway-Target_Gene_IDs
Genes (352): EIF4B, FGF5, CRTC2, EGF, RPTOR, COL4A1, ITGA3, LAMC1, FLT3, INSR, EFNA2, KRAS, IKBKB, BAD, LPAR1, FGF4, PCK2, MYC, MDM2, MAP2K1, CDKN1A, RELA, CREB3L4, IL7R, YWHAG, RHEB, TGFA, HGF, IFNA13, COL2A1, ITGB7, COL9A1, ITGB1, CSF1, IFNAR2, ITGB6, EIF4E1B, SPP1, RXRA, FGF9, GNG3, COL9A2, ANGPT4, STK11, NTF4, VEGFB, CREB3L3, LAMA4, IL2RA, PTEN, THBS2, FLT3LG, GNG13, NGFR, LPAR3, IFNA14, JAK2, FGFR4, MAPK3, IFNA21, EPO, EREG, COL9A3, ITGA6, ITGAV, GNG4, BRCA1, FGFR3, TSC1, DDIT4, ATF2, EPHA2, SOS2, GRB2, GNG8, PKN3, PIK3R2, G6PC3, CHAD, PDGFRB, YWHAB, CD19, PRKAA1, TLR2, PIK3CB, CHUK, FOXO3, PHLPP2, RPS6KB1, LPAR6, CSF1R, GNG10, IFNA2, LAMB1, ITGB8, CSF3R, EIF4EBP1, PCK1, BCL2, COL6A1, BCL2L11, CSH2, FGF7, ANGPT1, IL3, ITGA7, IFNA8, LAMB4, CCND2, LAMC3, FGF1, PPP2R2A, THEM4, CDK6, VEGFD, PPP2R1A, PIK3R3, COL6A5, FGF16, EFNA1, LAMA5, NGF, PDPK1, GNG11, FGF6, PDGFRA, IGF1R, ITGB5, PPP2R3C, MAPK1, COL4A3, COL4A2, IFNA4, FGF10, IL2RB, G6PC1, TSC2, CDK4, INS, IGF1, FLT4, ITGA11, GNG12, KDR, GNB3, RBL2, COL1A1, AREG, BCL2L1, IL6R, CDC37, OSM, NTF3, YWHAQ, GH2, PPP2R5D, IKBKG, SOS1, CREB5, KITLG, PPP2R5C, PKN1, NOS3, HRAS, ANGPT2, IFNA17, GNG2, LPAR5, CCND3, FGF23, TCL1A, COL1A2, GHR, IL3RA, VEGFA, FGF17, EIF4E, IFNA5, CREB3L2, ITGA2, SYK, TNXB, CREB3L1, PIK3CG, FGF2, IGF2, PIK3CD, AKT3, PIK3R6, IFNA10, PPP2R1B, F2R, PPP2CA, LPAR2, NTRK1, PPP2CB, IFNAR1, MAGI1, LAMA2, RAC1, FN1, MTCP1, LAMC2, LAMB3, PDGFB, PDGFA, LAMA3, IFNA16, FGF22, MAP2K2, FGF8, EIF4E2, MCL1, PRKAA2, FGF18, EFNA3, PPP2R2C, ITGB3, FLT1, IL7, YWHAZ, LAMB2, ATF4, ERBB2, IRS1, ITGB4, THBS4, MAGI2, COL6A2, CCNE1, JAK3, NTRK2, LPAR4, CASP9, IL4R, YWHAH, IFNA7, NR4A1, MET, CHRM2, THBS3, ERBB3, RELN, G6PC2, PPP2R5B, CHRM1, TLR4, COL4A5, GNB1, CSF3, PRL, COL6A6, TP53, COMP, GNB2, CCNE2, BDNF, GH1, PPP2R3A, SGK1, VEGFC, PTK2, ERBB4, GYS1, SGK2, IFNA1, KIT, PIK3R5, PGF, COL4A6, EGFR, NRAS, PIK3CA, HSP90AB1, MYB, ITGA9, COL4A4, RAF1, PIK3AP1, PIK3R1, IFNA6, SGK3, FGF21, EFNA5, HSP90AA1, IFNB1, VWF, GNB4, ITGA8, PDGFD, TEK, HSP90B1, GNG7, IL2RG, GNGT1, PKN2, FGFR2, ITGA5, THBS1, AKT1, YWHAE, RPS6KB2, IL2, ITGA2B, ITGA10, CDK2, GNGT2, VTN, GNG5, PPP2R2B, PPP2R5E, GSK3B, IL6, MTOR, COL6A3, TNR, JAK1, CREB3, CREB1, FGFR1, LAMA1, ITGA1, ITGA4, IBSP, FGF19, PPP2R2D, PRLR, PHLPP1, FGF3, FGF20, PPP2R5A, EPOR, IL4, MLST8, C8orf44-SGK3, PPP2R3B, TNC, TCL1B, GNB5, EFNA4, AKT2, CCND1, TNN, PDGFC, NFKB1, OSMR, CSH1, GYS2, CDKN1B, FASLG, PRKCA, RPS6

Column: 12943_2024_2083_MOESM3_ESM.xlsx-PI3K-Akt_signaling_pathway-Target_Gene_Names
Genes (353): YWHAB, PCK2, FGF16, BRCA1, PIK3R1, PPP2R5B, CREB3L4, IL6, FGF8, PPP2R2D, FGF18, PPP2R5A, NR4A1, G6PC3, AKT1, COL6A5, COL6A2, PDGFB, SPP1, PPP2R2B, GNG11, VEGFB, LPAR3, LAMA5, ITGB5, BCL2L11, PRL, PDGFRA, IL2RA, LAMA4, RPTOR, GYS1, ITGB7, COL6A1, CHAD, YWHAH, CSH1, TSC1, KRAS, FGF9, KIT, MAP2K2, IFNA7, VEGFC, FGFR3, FLT3, LAMB1, LPAR5, MAGI1, FGF20, ITGA1, ITGB6, COL1A1, PDGFC, PIK3R3, PKN3, IFNA13, TCL1B, NGF, IL2, PCK1, EGFR, TGFA, OSMR, THBS1, LAMB3, RHEB, FGF1, PDPK1, ERBB2, PRKAA2, GYS2, FOXO3, FGF4, PPP2R5D, CREB1, IKBKG, NFKB1, LPAR2, FGF10, CREB3L2, VTN, TNR, CCNE1, ANGPT4, CDC37, FGF5, IFNA8, PPP2R5E, IL3RA, PIK3CG, COL4A2, IBSP, EPHA2, MYB, ITGA2, LAMA3, PPP2R2A, EFNA4, GNB1, C8orf44-SGK3, EGF, RXRA, EREG, PPP2R2C, MAPK3, ITGB3, CDKN1A, ITGA4, IGF2, LAMC1, PIK3R5, MDM2, FGFR1, CREB3L1, PGF, CHUK, CCND3, GNB3, IFNA10, RELN, IFNA16, COL4A6, RPS6KB1, ANGPT1, MET, IFNA2, INSR, NOS3, JAK3, IFNA21, GNG3, ERBB3, HRAS, HSP90B1, AKT2, LAMB4, MLST8, LAMC2, IGF1R, MYC, PPP2R1B, EFNA1, F2R, YWHAZ, SYK, FGF3, FLT1, TCL1A, COL9A2, GNG7, PRKCA, TP53, TLR4, ITGA7, LAMA2, IL3, NTRK1, FLT4, ATF2, CSF3, COL6A3, CREB3, PPP2R3C, CCND1, CSF1R, SOS1, SOS2, EPOR, PPP2CB, PPP2R1A, TNC, PDGFRB, IL2RG, IL7R, IFNA4, EIF4E1B, THBS2, MCL1, COL2A1, EFNA3, NTRK2, FGF6, GNB2, G6PC1, EFNA2, PHLPP2, PDGFA, GNG12, SGK1, FGF19, CHRM2, GNB5, PIK3R2, HSP90AA1, VEGFD, SGK3, OSM, TLR2, GSK3B, GNG4, ATF4, FGFR2, CHRM1, IL2RB, COL9A1, FGF23, ATF6B, NRAS, AKT3, PPP2R3B, PIK3R6, COL4A5, COMP, COL9A3, NTF3, IL4R, FGF21, PKN2, BCL2L1, TNXB, COL6A6, PIK3CB, CDK2, THBS4, BCL2, YWHAQ, ITGAV, PTK2, ITGA6, GH2, CCNE2, ITGA10, EIF4E, PRKAA1, ERBB4, PRLR, ITGA11, RBL2, IFNAR2, RAC1, EIF4B, LAMB2, IL7, SGK2, PPP2R5C, THBS3, COL1A2, GRB2, FGF7, TEK, CREB3L3, STK11, MTOR, DDIT4, EFNA5, INS, YWHAE, COL4A3, THEM4, CASP9, IFNA14, IFNA6, IGF1, GNG10, MAPK1, PPP2CA, CDKN1B, KITLG, KDR, EPO, ITGA3, IFNB1, GNG8, TSC2, CDK4, GNGT1, RPS6, CREB5, ITGA5, RELA, NTF4, ITGB4, FGF2, GNB4, IL4, PTEN, BDNF, IKBKB, LAMC3, LPAR1, IFNAR1, HSP90AB1, IRS1, CSH2, EIF4EBP1, LPAR4, PHLPP1, GNG2, GNGT2, ITGA2B, COL4A4, FASLG, FGFR4, RAF1, ITGA9, MAGI2, GH1, PPP2R3A, RPS6KB2, JAK2, YWHAG, VWF, GNG13, FN1, FGF17, G6PC2, HGF, MAP2K1, EIF4E2, CD19, FLT3LG, VEGFA, ITGB1, MTCP1, PIK3AP1, IFNA17, FGF22, GNG5, NGFR, CCND2, LAMA1, CRTC2, IFNA1, BAD, ANGPT2, PIK3CD, CSF3R, ITGA8, PDGFD, JAK1, CDK6, ITGB8, CSF1, AREG, IL6R, LPAR6, PKN1, IFNA5, COL4A1, TNN, PIK3CA, GHR

Column: 12943_2024_2083_MOESM3_ESM.xlsx-Cushing_syndrome-Target_Gene_IDs
Genes (154): ASH2L, STAR, WNT11, ORAI1, FZD5, SP1, FZD3, ADCY2, KMT2A, WNT3, ADCY6, CYP17A1, CDK2, CREB1, FZD7, WNT16, TCF7L2, CTNNB1, NR4A1, WNT9B, GNA11, WNT3A, AIP, PLCB2, AIPL1, ADCY4, CAMK2B, CRH, PRKACA, LINC02210-CRHR1, TCF7L1, WNT4, AXIN2, MAPK3, HSD3B2, CCNE1, CDK6, FH, CDKN2B, RB1, ARNT, ADCY7, MAP2K2, WNT10A, WNT9A, CDKN2C, DVL3, CDK4, PDE8B, MC2R, CYP11B1, EGFR, E2F2, APC, CACNA1H, ADCY3, FZD10, FZD4, PBX1, CREB5, ADCY1, RASD1, TCF7, WNT2B, ATF4, FZD8, CACNA1F, WNT8B, POMC, CAMK2A, USP8, AHR, LDLR, PLCB3, CDKN1B, CCND1, GSK3B, WNT1, GNAS, KCNA4, WNT5A, HSD3B1, WNT7B, KCNK2, MEN1, E2F1, ADCY5, ITPR3, FZD2, PDE11A, PRKACB, RAP1A, FZD1, WNT2, PLCB1, CAMK2D, LEF1, WNT10B, CRHR1, CACNA1I, CREB3, CACNA1D, ITPR1, APC2, ARMC5, ITPR2, PDE8A, CREB3L3, CRHR2, AGT, ADCY8, MAP2K1, KCNK3, KMT2D, RAP1B, WNT8A, RBBP5, CAMK2G, CDKN1A, AXIN1, CCNE2, GNAQ, WDR5, NCEH1, CREB3L4, E2F3, SCARB1, ATF2, CACNA1G, ADCY9, FZD9, GNAI2, PLCB4, CREB3L2, CACNA1S, GNAI1, WNT6, WNT7A, DVL2, PRKACG, FZD6, WDR5B, CYP11A1, CREB3L1, CDKN2A, GNAI3, CACNA1C, MRAP, WNT5B, BRAF, AGTR1, MAPK1, DVL1, NR5A1

Column: 12943_2024_2083_MOESM3_ESM.xlsx-Cushing_syndrome-Target_Gene_Names
Genes (156): WNT9B, PRKACB, CREB3L2, ADCY3, WNT3A, PLCB1, SCARB1, FZD6, PRKACA, MAP2K2, KMT2D, GNAI2, WNT6, E2F1, ATF6B, AGTR1, PDE11A, USP8, CREB3L1, CYP11B1, WNT7B, DVL3, WNT16, CDKN2C, ASH2L, PBX1, MAP2K1, GNAS, CREB5, CRHR1, SP1, GNAI1, CTNNB1, BRAF, CDK4, ADCY7, ITPR1, KCNA4, ADCY5, MEN1, FZD2, FZD5, ADCY2, PLCB3, APC, WNT3, CDK6, HSD3B1, LINC02210-CRHR1, ITPR3, ADCY8, CACNA1D, LEF1, WNT5B, GNAI3, AIPL1, CCND1, DVL1, HSD3B2, TCF7L2, CREB3L3, CAMK2B, RAP1A, WNT5A, WNT4, FZD7, GNA11, GSK3B, CCNE2, WNT10A, GNAQ, CDKN2A, ARNT, PLCB2, APC2, CACNA1S, WNT1, FH, CAMK2A, CAMK2D, EGFR, RAP1B, WNT10B, E2F2, AGT, ORAI1, WNT8B, ADCY6, AXIN1, KCNK2, FZD9, RASD1, POMC, AHR, TCF7, FZD4, ITPR2, NR4A1, WNT7A, DVL2, WNT11, FZD10, WNT2, ARMC5, CYP21A2, CREB1, WNT8A, CDKN1A, WNT2B, MAPK1, ADCY1, CDK2, CACNA1H, STAR, TCF7L1, CACNA1C, MC2R, CDKN1B, WDR5B, WDR5, FZD1, CREB3, CACNA1F, ADCY9, PDE8A, CRHR2, NCEH1, PDE8B, KMT2A, RBBP5, PLCB4, CYP11A1, E2F3, LDLR, CAMK2G, CACNA1G, PRKACG, AXIN2, CACNA1I, WNT9A, FZD3, CCNE1, MAPK3, KCNK3, ADCY4, MRAP, RB1, CDKN2B, CREB3L4, ATF4, ATF2, FZD8, CYP17A1, NR5A1, CRH, AIP

Column: 12943_2024_2083_MOESM3_ESM.xlsx-RIG-I-like_receptor_signaling_p-Target_Gene_IDs
Genes (69): TRAF6, CXCL10, IRF7, IL12A, TANK, MAPK14, FADD, IFNA10, IFNA7, CASP10, PIN1, CHUK, TRIM25, NFKB1, IFNA4, IFNA6, IFNK, IFNA17, TRAF2, AZI2, CXCL8, TRADD, IKBKB, MAP3K1, RNF125, TBK1, MAPK10, RIPK1, IKBKG, IKBKE, IFIH1, ISG15, IFNA13, TRAF3, IFNE, DHX58, IFNA2, IFNA8, ATG12, IFNA5, MAPK11, ATG5, OTUD5, IFNA14, DDX3X, NFKBIA, MAP3K7, IL12B, MAPK13, IRF3, MAVS, IFNB1, NLRX1, RIGI, MAPK8, TKFC, MAPK12, SIKE1, STING1, NFKBIB, RELA, IFNA16, IFNA1, IFNW1, CYLD, MAPK9, CASP8, TBKBP1, IFNA21

Column: 12943_2024_2083_MOESM3_ESM.xlsx-RIG-I-like_receptor_signaling_p-Target_Gene_Names
Genes (70): IFNK, TRAF2, IFNA17, MAPK9, IFNA10, OTUD5, IFNW1, RNF125, NFKBIA, MAPK12, IFNA5, IL12A, TKFC, IFNA21, IL12B, MAPK13, CXCL10, IRF3, FADD, TRADD, ATG5, PIN1, MAP3K7, ATG12, CHUK, IFNA16, IFNA6, IFNA8, IFNE, DDX3X, DHX58, TBKBP1, STING1, IFNA2, TANK, MAPK11, IFNA1, MAP3K1, MAPK8, CASP10, IKBKE, TRIM25, MAPK10, IFNA4, AZI2, ISG15, RIGI, NFKBIB, NFKB1, SIKE1, IKBKG, TRAF6, TNF, IFIH1, CYLD, NLRX1, MAVS, RELA, IKBKB, TRAF3, IRF7, CASP8, IFNB1, RIPK1, IFNA7, CXCL8, TBK1, MAPK14, IFNA14, IFNA13

Column: 12943_2024_2083_MOESM3_ESM.xlsx-B_cell_receptor_signaling_pathw-Target_Gene_IDs
Genes (79): PIK3AP1, NFATC3, KRAS, NFATC1, RELA, PIK3R1, CR2, LYN, CHUK, PIK3CB, PTPN6, PIK3CD, MALT1, PIK3R3, LILRB1, JUN, NFATC2, CD79B, RAC3, BLNK, PPP3CA, NFKBIE, MAPK1, PRKCB, AKT3, PIK3R2, AKT1, PPP3R2, RASGRP3, MAPK3, DAPP1, FCGR2B, LILRA6, LILRA2, CD72, PPP3CB, RAF1, LILRB4, IKBKG, LILRA5, SOS2, VAV3, NFKBIA, HRAS, RAC1, RAC2, MAP2K2, BTK, CD81, NFKBIB, NRAS, CD19, VAV2, IFITM1, PIK3CA, LILRA4, FOS, SOS1, CARD11, LILRB2, CD22, AKT2, INPP5D, MAP2K1, LILRA1, PPP3R1, LILRB5, LILRB3, PPP3CC, BCL10, IKBKB, CD79A, GSK3B, NFKB1, PLCG2, SYK, VAV1, GRB2, INPPL1

Column: 12943_2024_2083_MOESM3_ESM.xlsx-B_cell_receptor_signaling_pathw-Target_Gene_Names
Genes (80): NFKBIA, PPP3CA, NRAS, BTK, PRKCB, AKT1, RASGRP3, NFKBIB, MAPK3, IFITM1, LILRB5, CHUK, MAP2K1, CD79B, RAC2, MAP2K2, SYK, PPP3CB, AKT2, VAV1, GRB2, RELA, JUN, PIK3R1, PIK3CA, LILRB1, LILRA4, HRAS, VAV2, LILRB4, IKBKG, RAF1, PPP3CC, LILRB2, GSK3B, CR2, INPP5D, PLCG2, NFATC1, NFKBIE, PIK3R3, CD72, FCGR2B, LILRA6, PIK3R2, BCL10, LILRA1, CARD11, SOS1, KRAS, VAV3, CD22, PIK3AP1, PTPN6, PIK3CD, LYN, DAPP1, NFATC3, INPPL1, FOS, RAC1, BLNK, CD81, NFKB1, SOS2, IKBKB, NFATC2, PPP3R2, MAPK1, AKT3, LILRB3, CD19, LILRA5, RAC3, CD79A, LILRA2, LILRA3, MALT1, PPP3R1, PIK3CB

Column: 12943_2024_2083_MOESM3_ESM.xlsx-Apelin_signaling_pathway-Target_Gene_IDs
Genes (135): CCN2, PPARGC1A, PRKAG1, HDAC4, EGR1, PLCB4, NOS1, RYR2, PRKAA1, RYR3, BECN1, GNB1, PRKACA, PRKACG, PIK3CG, GNB4, MYLK2, HRAS, CALML6, GNAQ, ADCY7, PLIN1, MEF2C, GNAI3, RPS6KB2, GNG4, MAPK3, PLCB2, PRKAG2, HDAC5, PDE3B, KLF2, PIK3C3, ADCY9, ADCY3, MTOR, RPS6KB1, GNAI1, GNG5, JAG1, CAMK4, ADCY2, ADCY8, MAPK1, PRKAG3, PRKACB, LIPE, AKT3, RAF1, ADCY5, GABARAPL2, SPHK1, MYL4, RPS6, GNG12, SERPINE1, CALM2, GNG2, PLCB1, MAP2K1, MYLK, GNAI2, PIK3R5, AKT1, BECN2, GNB5, GNG8, RRAS, GABARAPL1, MYL2, CALML5, SPP1, PRKAA2, GNG10, GNA13, SPHK2, ITPR2, PRKAB1, GNB2, TGFBR1, SLC8A2, RRAS2, GNGT1, MYLK4, GNG11, RYR1, AGTR1, ADCY10, NRAS, CDH1, CCND1, CALML3, ADCY6, NRF1, NOS3, MEF2D, SMAD4, ITPR3, MEF2A, CALM3, ITPR1, TFAM, NOTCH3, PLAT, AKT2, UCP1, KRAS, CALM1, GNGT2, MAP2K2, SMAD3, SLC8A3, ADCY4, PRKCE, MYLK3, ADCY1, GNG3, GNB3, PIK3R4, SLC8A1, SMAD2, CALML4, GNG13, PIK3R6, MYL3, GNG7, GABARAP, ACTA2, NOS2, PRKAB2, APLN, PLCB3, MRAS, SLC9A1, APLNR

Column: 12943_2024_2083_MOESM3_ESM.xlsx-Apelin_signaling_pathway-Target_Gene_Names
Genes (136): GABARAP, GNB3, APLN, ADCY2, GNAI2, PRKAG2, MTOR, MAP2K1, CCN2, MAPK1, ADCY3, EGR1, CDH1, GNB5, ADCY7, PRKAB2, GNAI1, CALML4, HRAS, UCP1, RPS6KB2, PRKAA2, PRKACG, ADCY10, TFAM, GNG11, GNG12, ADCY1, MYLK2, GABARAPL1, GNGT2, SPP1, GNB2, CALM3, PRKACA, SMAD4, AGTR1, ADCY6, JAG1, AKT1, MYLK3, RAF1, ADCY9, PLIN1, CALM2, BECN1, PRKAG1, PIK3CG, ITPR3, CALML3, KRAS, PLCB2, MAP2K2, SPHK1, PRKAG3, ITPR1, AKT2, SLC8A3, GNAQ, SLC8A1, PRKACB, SMAD3, CALML5, ITPR2, NOS1, GNA13, RRAS2, PRKAA1, GNAI3, MRAS, RYR1, GNG2, ADCY8, NOTCH3, RYR3, HDAC5, PLCB3, GABARAPL2, GNG7, PRKCE, PIK3R4, RPS6, RYR2, CAMK4, GNG5, SLC9A1, ACTA2, HDAC4, MEF2B, MEF2C, PLCB4, NOS2, MYL2, TGFBR1, PDE3B, PIK3C3, CALM1, PLAT, MEF2D, PIK3R6, RRAS, APLNR, SLC8A2, MYL3, SMAD2, CALML6, ADCY4, GNG13, GNG4, NRF1, MYLK4, PIK3R5, MEF2A, NRAS, PLCB1, MYLK, RPS6KB1, SERPINE1, PPARGC1A, AKT3, GNG8, GNB4, ADCY5, LIPE, BECN2, MYL4, PRKAB1, GNG10, SPHK2, MAPK3, NOS3, GNB1, GNG3, KLF2, CCND1, GNGT1

Column: 12943_2024_2083_MOESM3_ESM.xlsx-Platelet_activation-Target_Gene_IDs; 12943_2024_2083_MOESM3_ESM.xlsx-Platelet_activation-Target_Gene_Names
Genes (124): PRKG1, PPP1CA, COL3A1, AKT1, BTK, F2R, ADCY8, PLCB1, P2RX1, TLN2, FYN, PLA2G4C, GNA13, APBB1IP, PRKCI, ITGA2B, MAPK12, ACTG1, PIK3CG, PIK3R5, COL1A1, ADCY5, FGG, P2RY12, PTGIR, FGA, RAP1A, COL1A2, ARHGEF1, F2RL3, ITGA2, PLA2G4E, VAMP8, ADCY1, MAPK11, TBXAS1, LCP2, TBXA2R, PRKACB, ACTB, MAPK3, LYN, GP6, ARHGAP35, GP5, AKT2, PLCB2, PRKG2, ADCY7, ADCY6, ROCK2, MAPK14, TLN1, PLA2G4D, MAPK13, PLA2G4B, ROCK1, GNAS, MYLK3, PLA2G4A, PTGS1, AKT3, ADCY4, PIK3R1, PLCG2, ARHGEF12, FERMT3, PIK3CB, ITPR2, MYLK, ADCY2, F2, PPP1R12A, SYK, PRKCZ, GNAI3, GP1BB, PIK3CA, GNAI2, PIK3R3, ITGB1, SRC, PIK3R2, RASGRP1, MYLK2, GUCY1A2, GP1BA, ADCY9, MAPK1, FCGR2A, PIK3CD, PLCB4, RAP1B, PRKACG, FCER1G, JMJD7-PLA2G4B, GNAQ, MYL12B, ITPR1, PLCB3, STIM1, PPP1CB, P2RY1, PPP1CC, GUCY1B1, GP9, GUCY1A1, ADCY3, VWF, ITPR3, RASGRP2, FGB, PIK3R6, SNAP23, ITGB3, GNAI1, MYLK4, ORAI1, VASP, RHOA, NOS3, PLA2G4F, PRKACA, MYL12A

Column: 12943_2024_2083_MOESM3_ESM.xlsx-IL-17_signaling_pathway-Target_Gene_IDs
Genes (93): CXCL10, CSF3, GSK3B, IL13, IL17RE, MAPK6, IFNG, MAPK11, IL17D, IL17F, TRAF5, CCL7, CXCL2, CCL11, SRSF1, HSP90B1, CEBPB, CSF2, MAPK8, TRAF3, ANAPC5, MAPK4, HSP90AA1, TRADD, CXCL8, IL17RB, IL17A, PTGS2, MAPK9, JUN, MAPK15, MAP3K7, FOSL1, MMP1, DEFB4A, CCL2, ELAVL1, IKBKB, S100A7, TRAF2, S100A9, IL5, CASP8, IL1B, NFKB1, CCL20, RELA, MMP9, IL6, S100A8, IL17C, MAPK14, IL17RC, FOS, MUC5B, CASP3, MUC5AC, TRAF6, HSP90AB1, MAPK3, MAPK10, S100A7A, LCN2, IKBKG, TNFAIP3, JUND, IL17RA, CXCL6, TBK1, MAPK7, CCL17, USP25, TRAF4, CXCL1, MAPK1, CXCL5, MAPK13, CHUK, IL4, FOSB, CXCL3, MMP13, IL25, TRAF3IP2, IL17B, TAB3, TAB2, DEFB4B, MAPK12, NFKBIA, FADD, IKBKE, MMP3

Column: 12943_2024_2083_MOESM3_ESM.xlsx-IL-17_signaling_pathway-Target_Gene_Names
Genes (94): TNFAIP3, PTGS2, HSP90B1, TRADD, CASP3, IFNG, CSF3, MMP13, IL17D, CHUK, ANAPC5, TRAF2, IL17RC, S100A7, CASP8, HSP90AB1, NFKB1, JUN, IL6, CCL20, MAPK9, MAPK8, IL4, IL1B, MAPK14, CSF2, USP25, GSK3B, TBK1, IL17A, TRAF5, FOSB, DEFB4A, LCN2, MAPK3, MAPK7, IKBKB, MAPK15, S100A7A, ELAVL1, IL17B, CCL17, CEBPB, FOS, MAPK10, MAPK4, CXCL5, MAPK13, SRSF1, TRAF3IP2, MAPK6, TRAF3, TAB3, DEFB4B, IL25, CXCL10, IKBKE, S100A9, CXCL6, NFKBIA, CXCL8, CCL11, MAPK12, TRAF6, MMP3, MUC5AC, TRAF4, CCL2, FADD, MAPK11, IL17RA, RELA, HSP90AA1, MAPK1, TAB2, IL17RE, CXCL1, IL13, CCL7, S100A8, MMP1, IL5, CXCL2, MMP9, JUND, FOSL1, TNF, IKBKG, IL17F, IL17C, MAP3K7, MUC5B, CXCL3, IL17RB

Column: 12943_2024_2083_MOESM3_ESM.xlsx-Regulation_of_actin_cytoskeleto-Target_Gene_IDs
Genes (216): FGF8, ITGA1, PDGFRA, ARAF, CHRM1, FGFR3, FGF2, APC, MAPK3, PIP5K1C, ITGB5, PPP1R12A, PIP5K1A, ITGAE, PIP5K1B, MYL11, DIAPH2, ITGA10, KNG1, INSRR, PDGFC, RAC1, PAK3, SOS2, LPAR2, ACTR3B, CYFIP1, PAK4, CHRM5, ITGB7, ITGAV, ACTR3, PPP1R12C, SCIN, ACTN1, MAPK1, WASL, MYL12A, MYH14, RAF1, ITGAL, EZR, ITGA6, MAP2K2, DIAPH3, MRAS, CHRM2, PAK5, PDGFB, ARHGEF4, EGF, ITGB1, MYH11, ITGA2B, HRAS, RRAS2, PIK3R1, ITGA2, PAK2, ITGA3, ITGAM, PDGFA, NCKAP1, LPAR1, INS, BDKRB1, BDKRB2, MSN, PDGFRB, CRK, ITGAX, MYH10, TMSB4X, CFL2, PIK3R3, CHRM3, ITGA11, BRK1, FGFR1, GIT1, LPAR4, ARPC4, PIP4K2C, CXCR4, PIK3CD, PIKFYVE, PIP4K2B, PFN1, GNA12, RAC3, MYLK2, NRAS, CHRM4, MYLK, MOS, PIK3CB, VAV3, ITGAD, ITGB8, ITGB4, WASF1, PXN, FGD1, WASF2, SSH1, ABI2, PPP1CC, GNA13, PDGFD, ACTB, NCKAP1L, ITGA5, KRAS, SLC9A1, F2R, GSN, SPATA13, ARPC3, IQGAP3, CYFIP2, VAV2, FGF23, MYL2, ARPC1A, FGF19, MYL5, ITGB6, SSH3, PIK3CA, IQGAP1, FGF18, ARHGEF1, FGF10, ARHGEF6, TIAM1, ITGB3, BCAR1, ACTN4, APC2, RAC2, GNG12, MAP2K1, FGF9, PPP1CB, FGF22, FGFR2, SSH2, CXCL12, PIP4K2A, BAIAP2, PFN3, FGF7, LIMK1, LIMK2, EGFR, ROCK1, FGFR4, ACTG1, FGF20, ITGB2, PPP1CA, ARHGEF7, RHOA, PFN2, FGF1, MYH9, ITGA8, VAV1, SRC, FGD3, ARPC5, CFL1, RDX, PIK3R2, TMSB4Y, MYL7, MYL10, RRAS, FGF16, FGF3, ARPC1B, ARHGAP35, ENAH, ITGA4, F2, PFN4, VCL, MYLK4, LPAR5, DOCK1, PAK1, IQGAP2, ITGA7, MYL12B, MYL9, ACTR3C, FN1, MYLK3, FGF17, ARHGEF12, FGF5, FGF4, ROCK2, DIAPH1, BRAF, FGF6, FGF21, SOS1, CRKL, ITGA9, PTK2, CDC42, ACTR2, PPP1R12B, ARPC5L, ARPC2

Column: 12943_2024_2083_MOESM3_ESM.xlsx-Regulation_of_actin_cytoskeleto-Target_Gene_Names
Genes (217): PIP5K1B, PAK2, WASF2, RRAS2, PPP1CA, MYH14, ITGA9, PIP4K2C, BDKRB2, ITGA2B, TIAM1, EGF, ITGA5, ARPC1A, FGF5, ITGA4, ARAF, ARPC5L, KNG1, NCKAP1L, DIAPH2, MAP2K2, FGFR4, SSH3, ITGA11, ENAH, ACTN4, RAC1, ACTN1, BCAR1, VAV1, MAPK1, CYFIP2, MYL7, PAK6, ITGA3, FGF23, ITGA7, CFL1, APC2, IQGAP2, F2, MYH11, FGF17, GNA12, VAV2, FN1, HRAS, CHRM3, ITGB5, PFN3, MYL12A, ARPC3, RRAS, ITGA6, IQGAP3, LIMK2, BDKRB1, MYL2, ITGA2, DIAPH1, PIK3R3, VCL, FGF20, LPAR1, FGD3, ARHGAP35, PFN2, FGF1, SSH2, MRAS, CHRM2, PAK3, LPAR5, PPP1R12B, ITGB1, ARHGEF7, ITGB7, PIP4K2B, ARPC4, PDGFD, PIP5K1A, CHRM4, FGFR3, CFL2, PPP1CC, PIP4K2A, CRK, ARHGEF6, PIK3CD, PIK3CB, GIT1, ITGAV, FGD1, PIK3R1, FGF6, CHRM1, MAPK3, BAIAP2, FGF8, MYL11, PDGFA, WASL, ACTB, ARPC2, RAF1, FGF18, ARHGEF4, IQGAP1, ARPC1B, MYLK3, SOS2, MYH9, ABI2, ITGAM, DIAPH3, NRAS, ITGB4, VAV3, FGF21, PDGFB, ARHGEF12, BRK1, ITGAX, PDGFC, ROCK1, MYL9, ACTR3C, PIK3R2, RDX, GNG12, MAP2K1, MOS, FGF2, FGFR1, ARHGEF1, DOCK1, CYFIP1, RAC2, PIKFYVE, EGFR, PIK3CA, PAK1, ACTR3, PPP1R12A, RHOA, MYLK4, NCKAP1, ACTR3B, ACTR2, CRKL, SCIN, MYL5, CXCR4, MYL10, ITGA1, F2R, BRAF, INS, RAC3, FGF10, ITGA8, PPP1R12C, PDGFRB, SSH1, ITGB8, ITGAE, MYLK2, FGF4, ROCK2, INSRR, FGF3, CDC42, FGF7, ITGB3, SRC, ARPC5, MYH10, LPAR4, SLC9A1, MYL12B, MYLK, PXN, PFN4, ITGA10, FGF16, ITGB2, ITGB6, SOS1, ITGAL, PPP1CB, KRAS, CHRM5, GSN, MSN, EZR, LIMK1, GNA13, PDGFRA, TMSB4Y, WASF1, FGF19, ITGAD, SPATA13, APC, PFN1, CXCL12, ACTG1, PTK2, FGF22, FGF9, TMSB4X, PAK5, LPAR2, PAK4, FGFR2, PIP5K1C

Column: 12943_2024_2083_MOESM3_ESM.xlsx-Focal_adhesion-Target_Gene_IDs
Genes (199): COL6A5, LAMA1, ITGB4, MYL11, MAPK8, COL6A1, KDR, MYLK, VEGFC, SHC1, PDGFD, COL9A2, CAV3, TNN, LAMB4, ITGB3, DOCK1, IGF1, CTNNB1, COL4A4, TNC, ERBB2, ITGB1, PPP1R12C, COL4A5, RAC3, GSK3B, ITGA7, TNXB, PRKCG, MYL2, EGF, LAMA4, COL9A3, COMP, MYL9, SPP1, PARVG, SHC2, ITGA4, PGF, ROCK1, FN1, HGF, VAV3, FLT1, ITGB7, AKT2, COL4A1, COL4A2, PPP1CB, RASGRF1, MYLK3, VEGFA, ARHGAP5, LAMA2, ELK1, CCND3, GRB2, COL4A6, TLN2, MYLK4, MAPK3, THBS2, BCAR1, THBS3, IBSP, THBS4, PPP1R12B, CCND1, VWF, PIK3R1, ITGA10, LAMC3, MET, PDGFA, RAP1B, CAPN2, CAV1, MAP2K1, RAPGEF1, MYL12B, PDGFRA, ACTN1, BIRC3, ITGA11, MAPK10, FLNA, PIP5K1C, VEGFB, FYN, FLNB, AKT3, CRKL, MYL5, PDGFC, PARVB, COL6A3, LAMC1, PPP1CC, FLNC, ITGA5, MAPK1, COL1A2, ITGAV, SRC, PPP1CA, ITGB5, ITGA3, LAMA5, PIK3CA, DIAPH1, LAMB2, SOS2, VAV1, ARHGAP35, PIP5K1A, TLN1, ACTN4, CRK, COL9A1, CAV2, MYLK2, ROCK2, SOS1, LAMB3, FLT4, THBS1, HRAS, PIK3R3, PIP5K1B, RAF1, TNR, LAMC2, COL6A2, COL1A1, ITGA9, VCL, CHAD, VEGFD, MAPK9, IGF1R, LAMB1, SHC3, PAK4, PIK3CB, PRKCB, PAK5, BAD, XIAP, VAV2, PIK3CD, VTN, PXN, PAK2, ILK, BRAF, COL6A6, MYL7, RHOA, PAK3, BCL2, EGFR, AKT1, ITGA2B, SHC4, ACTG1, LAMA3, ITGA6, COL2A1, PDGFB, CDC42, PDPK1, PRKCA, PTEN, ITGA2, MYL12A, JUN, PIK3R2, MYL10, ACTB, PPP1R12A, RELN, PDGFRB, ITGA8, BIRC2, PAK1, RAC1, PTK2, RAC2, VASP, CCND2, RAP1A, ITGB8, PARVA, ITGA1, ITGB6, COL4A3, ZYX

Column: 12943_2024_2083_MOESM3_ESM.xlsx-Focal_adhesion-Target_Gene_Names
Genes (200): CDC42, COL9A1, COL6A5, PIK3CD, PARVG, FLNA, MYL9, TLN2, SHC4, PRKCG, MAPK8, COL4A6, SOS2, VEGFA, ITGA8, TNC, COL2A1, GRB2, LAMA3, COL9A2, PPP1R12A, CAV1, XIAP, EGF, VTN, COMP, BIRC3, AKT3, PAK6, TNXB, MAP2K1, LAMA5, MYL12B, PARVB, LAMA4, ITGB4, MYL11, CAPN2, ILK, CRK, COL1A2, PXN, RAC2, PAK1, ITGB3, PAK3, HGF, FLT4, SHC2, ELK1, DIAPH1, ITGA6, FLT1, PTK2, VCL, PDGFB, SRC, PIK3CA, CTNNB1, CHAD, LAMB3, ITGA4, MAPK10, COL6A1, ZYX, PDGFRB, LAMC1, PIP5K1B, LAMA2, COL4A4, ITGA9, COL1A1, ITGA2B, RAPGEF1, TNN, COL6A2, FLNB, KDR, FYN, ACTB, ITGA3, LAMB2, MYLK4, ITGA10, EGFR, PDGFRA, MAPK3, RAC3, SHC3, MYL7, ITGB8, IGF1, RAF1, PRKCA, PIK3R3, ROCK1, CAV2, GSK3B, MET, DOCK1, RAP1B, COL4A1, IBSP, ARHGAP35, PDGFC, MYL5, PTEN, BAD, CCND1, ARHGAP5, LAMB4, ERBB2, RAP1A, MAPK1, PDGFD, MYL2, PIP5K1C, THBS3, PIK3R2, IGF1R, ITGA2, MAPK9, PPP1CB, PAK5, MYLK2, PIK3CB, BCAR1, MYLK3, VASP, PPP1CA, CCND2, VEGFB, LAMC2, VWF, ROCK2, PPP1CC, PRKCB, PDPK1, PPP1R12C, RASGRF1, FN1, AKT2, VEGFD, AKT1, ITGB1, BCL2, MYL10, COL4A2, JUN, COL6A6, MYLK, FLNC, SPP1, THBS1, VAV1, ACTN4, ITGB5, PIP5K1A, COL4A3, ITGA1, PAK4, RELN, PDGFA, RAC1, VAV2, LAMC3, PIK3R1, SHC1, ACTG1, CRKL, ITGAV, ITGA7, VAV3, ACTN1, BIRC2, TLN1, COL6A3, RHOA, TNR, COL9A3, ITGB6, PAK2, PARVA, THBS4, LAMA1, BRAF, PPP1R12B, ITGB7, COL4A5, CAV3, CCND3, LAMB1, ITGA5, THBS2, VEGFC, PGF, ITGA11, HRAS, SOS1, MYL12A

Column: 12943_2024_2083_MOESM3_ESM.xlsx-Legionellosis-Target_Gene_IDs
Genes (56): CASP3, ITGB2, SAR1A, NAIP, CR1, EEF1A2, ARF1, NFKB2, CXCL8, IL6, NFKB1, TLR5, IL18, CR1L, C3, NFKBIA, HSPA8, CD14, CXCL3, RELA, NLRC4, EEF1A1, HSPA2, IL12B, MYD88, SEC22B, APAF1, CXCL2, VCP, CYCS, BCL2L13, CASP9, PYCARD, HSF1, HSPA1A, HSPD1, TLR4, EEF1G, CLK4, RAB1A, CASP1, TLR2, RAB1B, HSPA6, CASP7, ITGAM, IL12A, HSPA1B, SAR1B, BNIP3, CASP8, IL1B, HBS1L, CLK1, HSPA1L, CXCL1

Column: 12943_2024_2083_MOESM3_ESM.xlsx-Legionellosis-Target_Gene_Names
Genes (57): CD14, SAR1A, NFKBIA, BNIP3, CASP8, NFKB2, ARF1, IL1B, CXCL3, EEF1A2, HSPA1L, IL12B, ITGB2, TLR5, TLR2, TNF, VCP, SEC22B, HSPA2, BCL2L13, CR1L, NFKB1, ITGAM, HSPA8, NLRC4, CASP1, SAR1B, HSPA1B, CXCL8, HSPA6, RELA, RAB1A, HBS1L, CXCL1, EEF1A1, PYCARD, CYCS, TLR4, CLK1, HSPA1A, HSPD1, CASP9, HSF1, IL18, NAIP, C3, IL12A, RAB1B, IL6, EEF1G, MYD88, CLK4, CR1, CASP7, APAF1, CXCL2, CASP3

Column: 12943_2024_2083_MOESM3_ESM.xlsx-Ribosome-Target_Gene_IDs
Genes (133): MRPS18A, MRPL21, MRPL32, FAU, RPL36A-HNRNPH2, MRPL23, RPS4X, MRPS17, MRPL36, RPS5, RPL27A, RPS7, RPS4Y1, RPS15A, MRPL18, RPS17, MRPS12, MRPL12, MRPS5, RPS23, RPL37A, RPL22L1, RPS21, RPL13A, RPS2, MRPL1, RPL37, RPLP2, RPL30, RPL31, RPL26, RPS4Y2, RPS8, RSL24D1, MRPL15, RPS26, RPL39, MRPS11, RPL24, MRPL24, RPLP1, RPL28, RPS16, MRPL20, MRPL27, RPS9, RPS10-NUDT3, RPS3, RPS24, RPL36, RPL3L, RPL29, MRPL30, RPL6, RPL10L, RPS25, RPL34, MRPS16, RPS28, MRPS7, MRPL14, RPL18A, RPL10, RPL12, MRPL2, MRPS2, RPL14, RPS27A, RPL22, RPS6, MRPL13, RPL36AL, RPL36A, RPS12, RPS20, MRPS14, UBA52, RPL17-C18orf32, RPL13, RPL3, RPLP0, RPL23, RPS29, MRPL35, MRPS18C, RPL27, MRPL33, MRPL34, RPL11, MRPL22, MRPS21, RPSA, MRPL9, RPL38, MRPS9, RPS14, RPL32, RPL4, RPL35A, RPL7A, RPL23A, RPL41, RPL9, RPL18, RPS11, RPS13, RPL21, RPL10A, RPL26L1, RPL35, RPL17, MRPS15, MRPS10, RPS27L, MRPL16, RPS27, MRPL4, RPS19, RPS10, RPL8, MRPL17, RPS3A, MRPL3, MRPL10, MRPS6, RPL7, RPL5, MRPL11, MRPL19, RPL15, RPL19, RPS15, MRPL28

Column: 12943_2024_2083_MOESM3_ESM.xlsx-Ribosome-Target_Gene_Names
Genes (134): MRPS11, MRPL21, MRPL22, RPS4X, RPS17, RPL3L, RPL31, RPL21, RPS3A, MRPS2, RPS5, RPS7, FAU, RPS11, RPL36A-HNRNPH2, RPL28, RPS4Y1, MRPL11, RPS26, RPL7, RPL18, RPS18, MRPL17, RPSA, MRPS15, RPL38, RPS27, MRPS17, MRPS16, RPL36, MRPL2, RPL13A, RPS27L, RPL10L, MRPL34, RPL11, RPS2, MRPL1, RPS25, RPS29, RPS27A, RPL36A, RPL27A, RPS28, RPS15, RPL15, MRPL18, RPL10, MRPL23, RPL3, RPL36AL, RPL24, RPL35A, RPS21, RPL30, RPL18A, MRPL14, MRPL30, RPS10-NUDT3, MRPL3, RPS3, MRPS9, RPS16, RPL37, RPS9, RPL7A, MRPL35, MRPL4, RPS4Y2, RPL10A, MRPS18C, MRPL24, RPL22, MRPL13, RPS20, RPL37A, MRPL19, RPS13, RPS8, RPLP2, RPS19, RPL35, RPL17-C18orf32, RPL12, RPL41, RPL14, RPL17, RPS23, RPL13, RPS24, MRPL20, RPL6, RPL23A, UBA52, MRPS12, RPL23, RPL9, RPL34, MRPL10, RPLP0, MRPL16, RPL5, RPL26L1, MRPL12, RPL22L1, RPL26, MRPL15, MRPL32, RPS10, RPS15A, RPS12, MRPS10, MRPL9, RPL27, RPL4, RPS6, MRPS7, MRPL36, RPL29, RPLP1, MRPS21, RPS14, RPL32, MRPL33, MRPS18A, RPL8, MRPL27, MRPS5, MRPS6, RPL19, RSL24D1, RPL39, MRPS14, MRPL28

Column: 12943_2024_2083_MOESM3_ESM.xlsx-Ras_signaling_pathway-Target_Gene_IDs
Genes (229): GNB2, PLA2G2F, PLA2G4C, ANGPT2, PAK3, PLA2G2E, NGFR, REL, PLA2G3, PLA2G1B, SHC3, EFNA3, ZAP70, GRIN2B, FGF5, STK4, RASA3, GNG8, RGL1, GRB2, PRKACA, KITLG, SHOC2, INSR, HGF, GNG12, RASGRF2, VEGFB, TGFA, PAK2, PLA2G5, AFDN, GNB4, FLT3LG, JMJD7-PLA2G4B, FOXO4, GNG2, FGFR1, GNGT1, GNG7, CDC42, TIAM1, RAC3, FGF6, PDGFB, NGF, IKBKG, CALM3, PLA1A, FGF23, PLCE1, FGF2, PGF, ANGPT4, RAC2, MAP2K2, FGF16, RASA2, INS, PIK3CB, BAD, GAB1, NFKB1, GNG3, PRKACB, RASGRF1, RAP1B, IGF2, FGF17, RASAL3, EPHA2, GNGT2, CSF1R, FGF3, RASA4B, KSR2, CALML4, NTF4, IGF1R, ETS2, RAC1, KIT, GNG5, PRKCG, PDGFRB, CALML3, PIK3R2, KDR, FGF19, PRKACG, FGF4, KRAS, IKBKB, EGF, FGF9, PLD2, HRAS, GNG10, AKT1, RAP1A, RALA, RRAS2, CALML6, GAB2, PLA2G4B, EFNA1, FGFR3, RASGRP2, BDNF, SOS2, FLT3, PRKCA, MAPK9, GNB5, MAPK1, MAPK8, RASGRP1, GNG4, PAK1, PAK5, ETS1, MET, RAF1, ANGPT1, IGF1, PLA2G4E, RASA4, FGF1, FGF10, EFNA5, EFNA4, RAB5C, FGF21, PLA2G4D, RRAS, SHC4, FLT1, MRAS, BRAP, GNG11, GNG13, EXOC2, RAPGEF5, EFNA2, BCL2L1, ARF6, PAK4, MAPK10, LAT, ELK1, AKT2, SHC1, GRIN2A, AKT3, NTRK1, RASSF5, FASLG, FGF20, RAB5A, RALBP1, KSR1, ABL2, GNB1, SHC2, PDGFC, PLA2G10, PIK3R1, CALM1, RASAL2, PTPN11, MAPK3, HTR7, RASA1, CALM2, VEGFA, TBK1, FGFR4, ABL1, NF1, PDGFD, PDGFA, NRAS, NTRK2, PLA2G2D, NTF3, PLCG2, PLA2G6, FGFR2, PLD1, PLA2G2C, SOS1, PLA2G12B, PLA2G4A, CALML5, GNB3, PIK3CD, PIK3CA, RASGRP4, GRIN1, PLA2G2A, RHOA, PLAAT3, FLT4, PLA2G4F, RIN1, VEGFC, TEK, FGF7, CHUK, RALGDS, VEGFD, MAP2K1, RASGRP3, FGF8, RELA, PRKCB, EGFR, FGF18, RAB5B, CSF1, PDGFRA, RASSF1, PLCG1, PIK3R3, FGF22, RALB, RASAL1, SYNGAP1, PLA2G12A

Column: 12943_2024_2083_MOESM3_ESM.xlsx-Ras_signaling_pathway-Target_Gene_Names
Genes (231): MET, PDGFRB, LAT, PAK6, PRKACG, FGF7, PLA2G2F, NF1, GNGT2, NTF3, PDGFB, BAD, PTPN11, GNB2, RASGRF1, FLT3, PLD2, FGF9, FASLG, NGFR, FGFR4, RAF1, TBK1, ETS1, FGFR2, NFKB1, EGFR, RHOA, NTRK2, ANGPT1, RASGRP2, EFNA1, ZAP70, RAP1B, PAK2, FGF10, FGF18, BDNF, GNG10, RAB5B, EPHA2, GRIN2A, PLA2G4B, NTF4, PLAAT3, HTR7, PLA1A, FGFR1, FLT4, CALM2, BCL2L1, FGF4, TIAM1, TEK, RAC1, PAK5, FGF16, PLCE1, IGF1, GNG5, HGF, STK4, RALB, GNG8, MAPK1, FGF6, CSF1, ANGPT2, FGF23, MAPK9, PLCG2, VEGFA, PAK1, PIK3CB, CALM1, EFNA5, RASGRP1, SOS1, PIK3R1, PLA2G3, EFNA4, CALML5, EFNA2, INSR, INS, CALM3, PRKACB, RAPGEF5, PLA2G4F, IGF1R, BRAP, FGF22, SYNGAP1, KRAS, EGF, GNG3, KSR2, KSR1, PAK4, SHC1, PDGFRA, RELA, CALML4, SHC4, GNGT1, SOS2, RAB5A, RASGRP3, JMJD7-PLA2G4B, RGL2, GNG2, FGF19, CALML3, PLA2G4A, PLD1, AFDN, PRKCB, NRAS, FGF5, PIK3R2, REL, TGFA, RASA3, KIT, GNB4, FGF20, RAC2, ABL2, RASA4, PLA2G2E, PLA2G1B, RGL1, NTRK1, VEGFD, GNG7, FGF3, EFNA3, RRAS, CHUK, GNG4, VEGFB, FLT3LG, PLA2G5, CDC42, FGF21, MAPK8, PDGFD, GRIN1, IKBKG, PLA2G2C, IKBKB, PRKACA, AKT2, GNG12, RIN1, MAPK10, ETS2, ARF6, GAB2, GNB1, MRAS, GNG13, FGFR3, GNB5, FOXO4, PAK3, RASAL1, RASSF1, PGF, RAC3, SHC3, RASAL2, RASA4B, FGF2, CSF1R, RALGDS, RASA2, PLCG1, MAPK3, FGF8, ANGPT4, GAB1, PIK3CD, RASSF5, RASGRP4, NGF, RASGRF2, KDR, SHOC2, MAP2K2, PRKCA, RRAS2, AKT1, HRAS, MAP2K1, PLA2G2A, RAP1A, PLA2G2D, AKT3, PIK3CA, ABL1, CALML6, GNG11, PLA2G6, RASAL3, FGF17, FGF1, RALBP1, RASA1, PRKCG, KITLG, PDGFC, IGF2, PLA2G4D, GRIN2B, ELK1, PLA2G4C, VEGFC, FLT1, SHC2, PLA2G12B, EXOC2, GNB3, PLA2G4E, PIK3R3, PLA2G12A, PLA2G10, RALA, RAB5C, GRB2, PDGFA
